Paper: PMC8986855
Gene lists read by software from the paper's tables and supplementary files (Rummagene). Names were converted to human gene symbols, whatever the organism studied; row order is not kept.

Column: 41420_2022_966_MOESM1_ESM.docx-0-Gene_name
Caption: EGFR-TKI resistance in NSCLC, EGFR-TKI-resistant PC9/GR cells and the corresponding parental PC9 cells (Fig. **1**)  Supplemental information
Genes (175): LAD1, AHNAK2, MAP1B, TCP11L1, EPS8L2, CD44, NECTIN4, SLC6A6, ISOC2, ABHD11, CAVIN1, ALCAM, RRM1, ANXA6, HEXIM1, STK39, MCAM, COLGALT1, PRDX2, JUP, SNCG, RPL14, YBX2, TK1, CGN, ATP2B1, TCAF2, GSTT2B, TMED1, DUT, FASN, ELMO3, AP1M2, H1-5, PIP4K2C, LGALS1, ABRACL, SPINT1, TSTD1, S100P, RIMOC1, TPD52, P3H1, BASP1, IKBIP, GULP1, SERPINB5, CRABP2, PLIN4, HP1BP3, EPCAM, LACTB2, DDX24, MSN, INF2, DPYSL2, S100A4, NFIX, CAPS, LMO7, C3, PAIP1, POFUT2, AHNAK, ANK3, DTX3L, CD59, ZNF185, FHL2, TMBIM6, GCA, SERPINB3, PTGR1, BAG2, POP1, CTNNA1, GRB7, HPCAL1, GALNT3, KANK2, SERPINA3, IFITM3, FBXO2, FHL1, MYO1D, TACSTD2, CYBA, PARP9, B2M, ASNS, ESRP1, DHRS2, PRKCA, IFIT2, STMN1, ASL, HSPB1, GUSB, CLIC3, GALNT12, GNB4, DGKA, CTNNB1, MB, SERPINB9, PAK6, FKBP2, IRF6, ANXA8L1, CALB2, TUBA4A, NLRX1, ACSL5, PKP3, ANXA8, MX1, TNFAIP2, IVL, MRPS27, VRK1, PODXL, CD81, ARHGDIB, SEPTIN8, PPP1R18, HINT2, CSRP1, VIM, ARHGEF5, STMN2, GSTM3, SLC3A2, ANGPTL6, EPB41L2, AKR1C3, FANCI, CDH1, S100A2, SERPINH1, KCTD12, ADIRF, COMT, MAGED1, FLNC, PLOD1, ARFGEF1, ZNF114, HLA-G, NNMT, DYSF, UBQLN2, HMCES, G6PD, EPDR1, ANPEP, TGM2, CDC42BPG, EPB41L1, ALDH1A3, HMOX1, DPP4, TAGLN, CRTAP, TMEM205, FN1, DDAH2, CRIP2, PHGDH, DPYSL3, CLIC4, GFPT2, BAIAP2L1, ITGB1, SHMT2, CUTA
